Source: Rummagene, which extracts columns of genes from supplementary tables. Genes are given as human symbols even where the study used another organism, and not in the table's order.

Genes (6): DDR2, LOXL2, DDR1, PTK2, CD44, LOX
Column: nihms-1902924.nxml--Target
Caption: and FAK have been developed and some have shown anticancer activities in preclinical studies (**Table 1**)  Targeting extracellular matrixCD44DDR1DDR2DDR1 and DDR2CollagenLOXL2LOXαvβ3 and αvβ5 integrinαvβ3 integrinFAK

Paper: PMC10237282
